Gene lists read by software from the paper's tables and supplementary files (Rummagene). Names were converted to human gene symbols, whatever the organism studied; row order is not kept.

Genes (10): ADNP ARID1B CTNNB1 DDX3X DYRK1A KMT2A MED13L SATB2 SCN2A STXBP1
Column: biomedicines-10-02865.nxml--NDDs; biomedicines-10-02865.nxml--DD

Genes (10): ADNP ARID1B ASH1L CHD2 CHD8 KMT5B POGZ SCN2A SYNGAP1 WDFY3
Column: biomedicines-10-02865.nxml--Unnamed_1

Genes (10): CHD2 CHD8 CYFIP2 DYNC1H1 NALCN PABPC1 PTEN SCN2A TBL1XR1 TRRAP
Column: biomedicines-10-02865.nxml--Unnamed_2

Genes (10): CHD2 CHD8 CLCN4 DYNC1H1 GRIN2B SCN2A SLC6A1 SMARCA4 STXBP1 TRRAP
Column: biomedicines-10-02865.nxml--Unnamed_3

Genes (7): ARID1B CHD7 KANSL1 MECP2 NSD1 SCN1A ZEB2
Column: biomedicines-10-02865.nxml--Gene_Syndrome

Genes (10): ADNP ARID1B ASH1L CHD2 CHD8 DYNC1H1 KMT5B POGZ SCN2A WDFY3
Column: biomedicines-10-02865.nxml--ASD

Paper: PMC9687899
